Paper: PMC9387543
Gene lists read by software from the paper's tables and supplementary files (Rummagene). Names were converted to human gene symbols, whatever the organism studied; row order is not kept.

Column: fnhum-16-927704.nxml--Total_sensory_score_right
Caption: were also included if they were dependent on walking aids for recreational activities (see **Table 1**)  Incomplete spinal cord injury demographicsL3C3C4T4T7C5T3L1T12
Genes (7): C3 CD6 SLC25A5 C4A CD4 CYRIB C5
